Paper: PMC10867348
Gene lists read by software from the paper's tables and supplementary files (Rummagene). Names were converted to human gene symbols, whatever the organism studied; row order is not kept.

Column: mmc1.docx-1-DEGs
Genes (656): EGFL6, RCN2, RND1, ITGB2, CD27, S1PR1, NXN, LPAR1, PTK7, TFDP3, KDR, PRDX4, PLPP1, KMO, DACT1, CRISPLD2, SLC17A9, IQGAP2, TGFB1I1, PXDN, NDN, TBC1D2, DDR2, MSR1, GNPTAB, ALDH3B1, INSM1, GRN, GDF15, CYBB, DOK2, ROR2, ST6GALNAC5, TINAGL1, GOLM1, C3, TCFL5, EDNRA, GLA, UPP1, AMPH, SCPEP1, SLAMF8, CXCL12, TPST1, SMOX, CREB3L1, MCOLN3, ACOT11, ICAM3, CLN6, OSBPL1A, CLCN7, KCNE4, CFB, APBA2, ADRA2A, SNAI2, GAS1, MARCO, ALCAM, FBXO22, SDS, PARVA, GLT8D1, RAB20, WLS, NCF2, CALD1, SFTPC, NID2, EPAS1, NUPR1, MEIS2, NRIP3, LGR4, GSDME, C3AR1, FAP, ITGAX, CLIP4, TALDO1, LRPAP1, RCAN3, PLD3, TSPAN6, TEAD3, BTK, VPREB3, KLHL21, CAV2, CORO1C, LY9, PSEN2, IGK, BAIAP2, SCD, IL13RA2, PLA2G7, MGLL, LILRB1, ANGPTL3, TDO2, ARAP1, GALE, FGR, PRKD1, MPZL2, ZBBX, RNF13, ADGRF5, POGLUT2, DNAJB4, AKR1B1, LILRB3, FAM3C, TFEC, LAMA1, SIGLEC9, EVX1, MACROH2A1, SCUBE2, KIT, PLTP, ZCCHC2, ATP6V0A1, STK32B, MATK, DOC2A, IL6R, PLCB2, CAPN3, EMILIN1, ATP6V1B2, CNIH3, NID1, MLPH, IL33, PDE4B, MBP, CDKN1C, FBXL7, RARRES1, ATP6V1H, BEX3, SCG2, THSD7A, KLHL36, APOC1, ABCD1, SLC1A3, KIZ, PTPN6, ARRB2, IGF2R, PTH2R, VPS33A, ASAH1, CCR1, PDZD2, CD79A, CD38, CA2, FZD6, CAMP, FBLN1, CFH, HLA-DMA, VGLL3, RHOBTB3, IGFBP4, SERPINH1, NAV3, DPY19L4, THBS2, ADGRB2, RAPGEF1, P2RY14, GPX7, VAT1, WASF1, ENPEP, CCL22, CCRL2, DPEP2, CLMN, SHTN1, RAB23, PADI2, MARCKSL1, FAH, ASS1, MYLK, TMEM63A, EMP3, P3H4, EFS, LIPA, CNDP2, DDAH1, SLC47A1, MYO5A, IFITM2, STEAP1, NUAK1, CDH1, VAMP8, NEDD4, BAG2, TMEM47, CPM, LY86, UCP1, TRPV2, SOX4, GALNT6, P3H1, THAP9, HPCAL1, ATP8B1, GALNT10, THBS1, TIMP2, SLC1A4, CASKIN2, HS3ST2, HK2, LRRC8D, DENND2D, SLC46A3, PMFBP1, LOX, PDXK, EDIL3, FXYD5, OAS1, TPM2, ARL6IP1, VLDLR, ANTXR1, NR2F6, DMXL1, SULF1, ADA2, SIGLEC1, BACE1, NCKAP1L, PRR16, DCXR, CYP11B2, FCMR, FABP2, OLFML2B, MAGEL2, IL25, CD52, FHOD3, PALB2, MEIS1, PLEKHB2, PTPRG, C1R, MINAR1, SMYD3, DSE, TMEM255A, LEF1, CD4, FAM114A1, GPX3, IL17RB, GSAP, PIAS3, TNFRSF14, TAGLN, KCNJ10, NPC1, RAD51AP1, YAP1, G6PD, TNFRSF17, CD84, PDLIM2, CHI3L2, CD83, MAPK13, SIRPA, SLC38A6, SNX7, RRAGD, ITM2C, UCP2, LAPTM4B, GCH1, PCOLCE, FKBP15, SHOX2, LAMP3, TSPAN9, SLC31A1, FHL2, HPGDS, CDH5, ACTA2, WNT10B, SMAGP, UBE2E3, CRB1, SMARCA1, GALNT12, L1CAM, CEBPA, PCSK5, PTPRD, KDELR3, PI4K2A, SAMHD1, FDX1, CSRP2, HEXB, MYL9, SLC67A1, CTSS, TEAD4, ACP2, CD93, VCAN, PAWR, P3H3, ATG7, PLBD1, LMCD1, OSR2, CEMIP, IGF1, TNFSF13, LGALSL, UBA5, CYP27A1, RAD54L2, FOXJ1, HSPA6, TMEM51, RIN3, BRD3OS, PCDH17, RHOH, CTSZ, RGS13, TUSC3, SNCA, FEZ1, ITGA3, ITFG2, TPBG, SLC2A10, ATP6V0E2, DMXL2, LPL, SDC1, SMTN, ACP5, SH3BGRL3, TMEM62, SPI1, ALDH18A1, ST6GALNAC2, KCNN4, RARRES2, SNTB1, RNF144A, LAPTM5, LAT, MREG, KCNJ8, ACAT2, GADD45G, CCDC144A, PTK2B, TMEM45A, DNASE2B, TIAM1, FBLN5, BLVRB, FERMT2, ABCC3, RGS3, ST3GAL5, TREM2, TM6SF1, ALPL, SLC15A3, APLP2, RGCC, PRSS21, BCAP31, TNFRSF11B, SIGLEC15, TXNRD1, SLC6A12, EFEMP1, RBP1, HEPH, MBNL2, C1orf115, ENAH, SNX10, LILRB5, ARHGEF10L, ITGA1, MYO1B, CKB, UNC93B1, HES2, OLFML3, TCIM, MFAP2, NBEAL2, PARP12, TCHH, ITGAM, F13A1, TET3, CXADR, SNAI1, NREP, NCF1, CLIP3, FUT8, TSPAN12, APOBR, COL11A1, GJA1, ALDH1A1, EFNB2, CDS2, RBPMS, LILRB4, TTLL4, HOXC6, PKIG, TDRD3, LGALS9, SLC18A2, CD9, LRRFIP1, MYO7A, MXRA7, PRKCD, MLIP, CTSD, PILRA, PINLYP, TMEM53, FCGR2B, ECM2, STEAP4, COL8A1, YES1, SLA, PLA2G15, SLC31A2, CHN1, UPB1, PFDN4, MELTF, CCR5, CFD, EHBP1, GM2A, RIPK4, ANGPT1, EPHB4, EPB41L1, PC, CD22, EZR, PAEP, IRF5, MAGED1, WNT8B, MFAP4, THY1, GPM6B, FAM124B, APOE, TBXAS1, PEG10, RPL35A, CHIT1, DCHS1, ARHGAP25, P2RX7, AGPS, PPP1R16B, DENND4C, CNN3, MFHAS1, STXBP2, FCER1G, IGSF6, BST2, GABRA4, LBH, SCARB1, TEX2, EFNA1, BICC1, OTUB2, SLAMF7, TBX3, LDB2, P2RX4, TKT, FABP3, KIAA0930, AGTR1, C1QTNF3, SORT1, ALDH4A1, HOXC10, RAC2, RAI14, HCK, BEAN1, SQOR, SLC29A3, CLN8, CCDC88A, MYH10, TEX14, NAP1L3, HOPX, SULT1C2, PFN2, ADAMTS5, HK3, GAA, SIRPB1, CHRNA1, OPN3, WARS1, LHFPL6, TPM1, CHSY1, CYTIP, TIE1, SPON1, ADAM12, NPL, FKBP11, PRAF2, FGF7, FBP1, RRAS2, IRS1, FAIM, MDFI, RBM47, DOP1B, FKBP14, LSP1, CPA3, DOK5, PDZRN3, ZEB1, LRRC17, SIGLEC7, GUSB, MICAL1, GLT8D2, LOXL1, GNAI1, ZHX2, DHCR24, WDR91, ISG20, WNT2, SLC7A7, CYBA, CELF3, LAMA4, DHRS9, RCN1, PLOD2, GMPR, BIRC7, NR1H3, ATP1B1, HSPBAP1, LGALS3, CORIN, CSTB, GCLC, GRK6, SFRP4, ZFYVE26, FUCA1, ARHGAP29, TYROBP, RPS6KA1, HLA-DOB, TPD52L1, CRTAM, CNN2, ABAT, CIRSR, KCNAB2, ARMCX2, TSPAN13, RGS4, DZIP1, LPXN, LCP1, DOK3, CD37, LAMB1, SOX21, PAQR5, PITX1, CDH11, LSR, TXN, EEIG1, VAC14, SLC35E3, EFEMP2, TNFAIP2, DBI, GJA4, TENM4, ENPP2, FBN1, CTSG, ZNF232, DCSTAMP, SMS, PIK3IP1, GPNMB, CERT1, FAM110B, KCNJ5, ACSM5, GRK3, LILRA2, BCL2A1, OGFRL1, APLNR, MMP9, ZNF589, RGS20, DIRAS3, GCHFR, TCIRG1, ME1, CAPG

Column: mmc1.docx-3-Name
Genes (10): SDC1, KDR, CDH1, MMP9, TYROBP, PTPN6, IGF1, FCGR2B, FGR, ITGB2

Column: mmc1.docx-4-TF
Genes (10): IRF5, SP140, TCF21, PRRX2, PRRX1, TWIST2, TFEC, MKX, SPI1, IRF8
